Source: Rummagene, which extracts columns of genes from supplementary tables. Genes are given as human symbols even where the study used another organism, and not in the table's order.

Genes (42): ABCA6 AKAP7 ARID1A BAX BRCA2 CBR3 CDC42EP1 CEBPA COL5A3 CYP1B1 DHFR EPHA3 F2RL2 FCAMR FH GATA3 GOLGA6L6 IKBKE KANK3 KIF6 LCE4A M6PR MEF2B MUC6 NEFH NRP2 PAK3 PIK3CA PRDM1 QKI RGPD3 RPTN SEMA3C SLC28A3 SMARCA4 SRBD1 SVIL THAP3 TRIM48 UBE4A WDTC1 ZNF479
Column: 12931_2023_2656_MOESM1_ESM.docx-1-Gene_name

Genes (43): ABCB1 AKR1C2 ARID1B BCL2 BRD3 CCN6 CDC7 CENPH CREBBP CYP21A2 DHX8 EPHA5 FAM174B FCGBP FKBP9 GATA4 GOT1L1 HMGXB4 IKZF1 KAT6A KIT LGALS9B MAGI2 MEN1 MUTYH NF1 NSD1 PALB2 PIK3CB PREX2 RAC1 RGS12 RPTOR SEMA5B SLC29A1 SMARCB1 SRC SYK THAP5 TRIM51 UBR5 ZNF516 ZNG1F
Column: 12931_2023_2656_MOESM1_ESM.docx-1-Gene_name_1

Genes (42): ABCC11 ADGRA2 AKT1 ARID2 BCL2L1 BRD4 CDC73 CEP162 CRKL CYP2C19 DICER1 EPHA7 FAM186A FCGR3A FLCN GATA6 HNF1A IL7R KAT6B KLF4 LIG1 MAN1B1 MET MVK NF2 NTRK1 PIK3CG PRKAR1A PRKN RAD50 RHPN2 RRM1 SELENOP SLC2A5 SMO SRD5A2 TAF1 TMBIM4 TRMT10C UGT1A1 WT1 ZNF527
Column: 12931_2023_2656_MOESM1_ESM.docx-1-Gene_name_2

Genes (43): ABCC2 AKT2 ART5 BCL2L11 BRIP1 CCKBR CDCP2 CEP164 CRLF2 CYP2C8 EPHB1 FCRLA FLT1 GCNT2 GRIK2 HNRNPL INHBA KCNB2 KLHL6 LIMCH1 MAP2K1 MITF MYB NFE2L2 NTRK2 PAX5 PIK3R1 PRKCH RAD51 RIC8A RSBN1L SERPINA10 SLC35F5 SNCAIP SRGAP3 TAF1B TENT5C TMEM106B TRRAP UHRF1 UTP25 XPC ZNF605
Column: 12931_2023_2656_MOESM1_ESM.docx-1-Gene_name_3

Genes (43): ABCC4 AKT3 ASPM BCL2L2 BTG1 CCND1 CDH1 CHD2 CROCC CYP2D6 DLEC1 ERBB2 FGF10 FLT3 GARIN5B GGH GRIN2A HRAS INPP4B KCNJ5 KMT2A LMAN1 MAP2K2 MLH1 MYC NFKBIA NTRK3 PBRM1 PIK3R2 PRKCI RAF1 RICTOR RUNX1 SETBP1 SLC35G2 SNX13 SRPRA TBC1D23 TMEM37 TSC1 ULK4 XPO1 ZNF703
Column: 12931_2023_2656_MOESM1_ESM.docx-1-Gene_name_4

Genes (43): ABCF1 ALK ASXL1 BCL6 BTK CCND2 CDH5 CHD4 CSF1R CYP3A4 DNMT3A ERBB3 FANCA FGF14 FLT4 GGT1 GRM3 HSD3B1 IRF2 KDM5A KMT2C LMO1 MAP2K4 MLLT3 MYCL NFXL1 NUP155 PCDH12 PIP4K2A PRKDC RALY RIN3 RUNX1T1 SETD2 SLC36A2 SOCS1 SRSF2 TBK1 TMEM60 TSC2 UMPS XRCC1 ZNF717
Column: 12931_2023_2656_MOESM1_ESM.docx-1-Gene_name_5

Genes (42): ABCG2 AMER1 ATM BCL6B CCND3 CDK12 CHEK1 CSMD3 CYP3A5 DOT1L EMSY ERBB4 FANCC FGF19 FMN2 GID4 GSK3B HSP90AA1 IRF4 KDM5C KMT2D MAP3K1 MPL MYCN NIPBL NUP93 PDCD1LG2 PKD1L2 PRKRA RANBP2 RNF145 SCAI SF3B1 SLC3A2 SOD2 SSTR4 TBX3 TMEM97 TSHR UPF3A XRCC2 ZNF776
Column: 12931_2023_2656_MOESM1_ESM.docx-1-Gene_name_6

Genes (42): ABL1 ANK2 ATR BCOR CCNE1 CDK4 CEP20 CHEK2 CTCF CYP4B1 DPYD ERCC1 FANCD2 FGF23 GLI1 GSTM5 HSPA8 IRS2 KDM6A KPNA2 MCCC2 MRE11 MYD88 NKX2-1 OPRK1 PDE11A PLCG2 PROSER3 RARA RNF213 SCYL2 SH3GL1 SLC6A18 SOX10 ST18 SZRD1 TCERG1 TNFAIP3 TTK USP35 XYLT2 ZNF814
Column: 12931_2023_2656_MOESM1_ESM.docx-1-Gene_name_7

Genes (42): ABL2 ANKRD36 ATRX BCORL1 BICRA C21orf58 CCR5 CDK6 CIC CTNNA1 DAXX DYNC2H1 ERCC2 FANCE FGF3 FOXL2 GSTO1 HTR1E ISX KDR KRAS MCHR2 MSH2 MYL1 NOTCH1 OR11H4 PDE7A PMS2 PRPF19 RB1 RNF43 SDHA SI SLCO1B3 SOX11 STAG2 TEAD2 TNFAIP6 TTLL10 USP36 ZBTB2 ZNF844
Column: 12931_2023_2656_MOESM1_ESM.docx-1-Gene_name_8

Genes (41): ACTR3B ANO10 AURKA BCR C22orf31 CD274 CDK8 CLASP1 CTNNB1 DCP1B EBPL ERG FANCF FGF4 FOXP1 GNA11 GSTP1 IDH1 ITPA KEAP1 KRT15 LRP1B MCL1 MSH3 MYOM1 NOTCH2 OR2B11 PDGFRA POLD1 PRSS8 RBM10 ROCK1 SDHB SIK2 SLIT2 SOX2 STAT3 TNFRSF14 TVP23A VEGFA ZFP37
Column: 12931_2023_2656_MOESM1_ESM.docx-1-Gene_name_9

Genes (42): ACVR1B APC AURKB BEND5 C8orf34 CD3G CDKN1A CLDN16 CUL3 DDHD1 EGFR ERRFI1 FANCG FGF6 FRS2 GNA13 H3-3A IDH2 JAK1 KEL KRT4 LRP2 MCMDC2 MSH6 NBEA NOTCH3 OR52D1 PDGFRB POLE PRX RBM27 ROS1 SDHC SKIDA1 SLK SOX9 STAT4 TERT TOMM70 TXNDC2 VEZT ZFR2
Column: 12931_2023_2656_MOESM1_ESM.docx-1-Gene_name_10

Genes (41): ADAMTS10 AR AXIN1 BLM CARD11 CD79A CDKN1B CLIP1 CUZD1 DDR2 EHBP1 ESR1 FANCL FGFR1 FUBP1 GARRE1 GNAQ HAVCR1 IFI27 JAK2 LTA MDM2 MTHFR NBN NPM1 OR5K4 PDK1 POLI PTCH1 RBM5 RP1L1 SDHD SLAMF1 SLX4 SPATA3 STK11 TET2 TOP1 TYMS VHL ZNF217
Column: 12931_2023_2656_MOESM1_ESM.docx-1-Gene_name_11

Genes (41): ADNP ARAF AXL BMPR2 CASP5 CD79B CDKN2A CLOCK CYB5R4 DDX11 ELFN1 ESR2 FAS FGFR2 GABRA6 GNAS HGF IFITM3 JAK3 LURAP1L MDM4 MINAR1 MTOR NCOA3 NQO1 OR6C76 PHGR1 POTEC PTEN RET RPL8 SEC31A SLC11A2 SMAD2 SPEN STMN1 TFAM TOP2A U2AF1 VIT ZNF365
Column: 12931_2023_2656_MOESM1_ESM.docx-1-Gene_name_12

Genes (41): AGAP9 ARFRP1 BAP1 BRAF CBFB CDA CDKN2B CNDP1 CRACD CYLD DDX23 EP300 ESRRA FAT1 FGFR3 GATA1 GNLY HIF1A IGF1R JPH4 LYN MED12 MUC2 NCOA6 NR1H2 OR8I2 PIK3C2B PPP2R1A PTGS2 RETNLB RPS12 SELE SLC19A1 SMAD3 SPOP SUFU TGFBR2 TP53 UBA7 WDR37 ZNF429
Column: 12931_2023_2656_MOESM1_ESM.docx-1-Gene_name_13

Genes (42): AHNAK ARHGAP5 BARD1 BRCA1 CBL CDC27 CDKN2C CFAP251 COBLL1 CYP19A1 DEFB126 EPCAM EZH2 FBXW7 FGFR4 GATA2 GOLGA6L4 H3C2 IGF2 JUN KIF25 LCE1F LZTR1 MED13 MUC4 NCOR2 NRAS ORAI1 PIK3C3 PPP6C PTPN11 RFX3 RPS9 SELPLG SLC22A2 SMAD4 SPTA1 SULT1A1 THAP2 TPMT UBE3C ZNF462
Column: 12931_2023_2656_MOESM1_ESM.docx-1-Gene_name_14

Paper: PMC10797755
